Gene lists read by software from the paper's tables and supplementary files (Rummagene). Names were converted to human gene symbols, whatever the organism studied; row order is not kept.

Genes (17): FAU HTR1E RPS13 RPS15 RPS16 RPS17 RPS18 RPS19 RPS20 RPS21 RPS23 RPS24 RPS25 RPS26 RPS27 RPS28 RPS29
Column: HBM-42-2921-s001.docx-1-Patient_ID
Caption: least 6 months of follow‐up care and collected the results of histopathological examination (Table **S1**)  Table S1 Details on surgery group Table S2: Methods' smoothness Figure S1. Data availability. The numbers at diagonal show number of subjects with available data from respective modality. The off‐diagonal numbers show number of subjects who have data available from both respective modalities. TRG .. training group; TEGA .. testing group A; TEGB .. testing group B Figure S2. The BIC of all Gaussian Mixed model realizations. Figure S3. Tissue fingerprints of estimated classes (left) and their frequency of occurrence in training data (right). Figure S4: Results of voxel classification in patients with ENGEL I surgery outcome and proved pathology. The images show voxels belonging to epilepsy‐specific gray matter tissue classes (C2 and C4; voxels where the highest probability showed either C2 or C4 are in orange or violet respectively; threshold set to show 1% voxels with highest values). The surgery extent is delineated by yellow line. The first to third rows (top to bottom) show cases with proved HS, the fourth and fifth are cases with proved FCD, the sixth are cases with proved gliosis. Figure S5. Results of voxel classification in patients with ENGEL I surgery outcome and proved pathology overlaid on standard clinical MR images. The images show voxels belonging to epilepsy‐specific gray matter tissue classes (C2 and C4; voxels where the highest probability showed either C2 or C4 are in orange or violet respectively; threshold set to show 1% voxels with highest values). The surgery extent is delineated by yellow line. For subjects' details, please see Table S1. Figure S6. The epilepsy‐specific gray matter tissue classes C52 (red dots) and C54 (dark red dots). The upper plot depicts each method's deviation from the healthy control norm in terms of T values. The lower plot depicts normalized current density estimated by source localization of interictal epilepsy discharges. The dots and lines depict mean and standard deviation of the distribution over training voxels belonging to each respective class. For abbreviations, please see Table 2. Figure S7. The epilepsy‐specific gray matter tissue classes C72 (red dots) and C77 (dark red dots). The upper plot depicts each method's deviation from the healthy control norm in terms of T values. The lower plot depicts normalized current density estimated by source localization of interictal epilepsy discharges. The dots and lines depict mean and standard deviation of the distribution over training voxels belonging to each respective class. For abbreviations, please see Table 2  Click here for additional data file

Paper: PMC8127142
